Gene lists read by software from the paper's tables and supplementary files (Rummagene). Names were converted to human gene symbols, whatever the organism studied; row order is not kept.

Genes (38): A2M, ACOX2, AREG, AXL, B3GNT6, C10orf67, CATSPER1, DUSP5, DUSP6, EGLN3, EGR3, ETV4, ETV5, FN1, GPR3, GPR50, IL2RB, KCNF1, KRT20, KRT23, LGALS7B, MALL, MUC2, MYEOV, OXTR, PTGER2, RAB7B, RARRES2, RASGEF1A, SDR16C5, SHC4, SPRY4, SYT13, TMPRSS11E, TNFRSF11B, TNFRSF21, TNIK, ZNF365
Column: 18_2025_5681_MOESM1_ESM.pdf-6-Symbol

Genes (38): ABCC9, ALOXE3, APOBR, CAPN8, CD109, CDC42EP3, DBP, DMP1, EGR1, EMP1, ERRFI1, GAL, GPR68, JCAD, KIT, KRT86, LIF, LONRF2, LONRF3, LOXL1, LOXL2, MAP2K6, MMP16, MUC5AC, NIPAL1, PGM5, RNF183, SEC14L2, SEC14L5, SERPINA3, SMIM39, SOX6, SPNS2, SYNDIG1, TMT1A, TMT1B, TPPP3, UPP1
Column: 18_2025_5681_MOESM1_ESM.pdf-83-KRT7

Paper: PMC12011707
